Paper: PMC4840452
Source: Rummagene, which extracts columns of genes from supplementary tables. Genes are given as human symbols even where the study used another organism, and not in the table's order.

Column: srep24964.nxml--Gene_Symbol
Caption: 67 upregulated in infected tissues vs. control tissues; P < 0.05, fold change >1.5, **Table 1**  The differentially expressed genes between MAP-infected and control tissues detected by RNA-SeqABCC2SPSB4ARHGEF4SEMA6BPDK4ENPP3PCK1G3 × 7I8FRMD3CDH13ATP8B1PNCKTMEM132CZCCHC12PABPC5TRPM6IGFBP2HSPA6SAMD4ALOC101906113DPF3LEKR1PDE7BGRPDYTNPAK7PSAPL1
Genes (23): ITGA1, SLC16A13, FCER1A, ADGRF3, BEST2, SYT4, RND3, COL4A2, PRSS23, RPL36A, ADSS1, MLF1, NOS3, ART5, MYBPH, CFAP46, PTPRO, ECI2, EIF1AY, MAFF, MPP3, PNMA6A, ERI1

Column: srep24964.nxml--Gene_Symbol_1
Genes (25): CAV2, MB21D2, CPQ, CCDC70, COL4A1, GJB3, KLK10, DNAJA4, WFS1, TINAGL1, TENT5B, TLCD4, DUSP26, EFNA5, VIP, ACE2, IYD, TRIM40, RHOBTB3, ME3, ANGPTL4, EXOC3L2, DDAH1, KIFC3, HOXD9

Column: srep24964.nxml--Gene_Symbol_2
Genes (25): GRP, ARHGEF4, FRMD3, PCK1, PAK5, IGFBP2, TRPM6, PNCK, SEMA6B, TMEM132C, DYTN, DPF3, SAMD4A, HSPA6, PSAPL1, ATP8B1, ZCCHC12, PDK4, PDE7B, SPSB4, PABPC5, CDH13, LEKR1, ABCC2, ENPP3
